Source: Rummagene, which extracts columns of genes from supplementary tables. Genes are given as human symbols even where the study used another organism, and not in the table's order.

Genes (8): IL2, IL22, IL4, IL10, IL5, IL17A, IL17F, IL6
Column: fpsyt-11-554441.nxml--Unnamed_0
Caption: in the concentration of all the cytokines in the serum before and after FMT (**Table 4**)  Fourteen cytokine levels in the serum before and after FMTIL-1βIL-2IL-4IL-5IL-6IL-8IL-10IL-12P70IL-17AIL-17FIL-22TNFαTNFβIFNγ

Paper: PMC7793740
